Gene lists read by software from the paper's tables and supplementary files (Rummagene). Names were converted to human gene symbols, whatever the organism studied; row order is not kept.

Genes (5): BAG6, C6orf47, CLIC1, GPANK1, PRB3
Column: CBIC-26-e202500411-s001.pdf-1-Unnamed_0

Paper: PMC12596927
